Paper: PMC7425414
Gene lists read by software from the paper's tables and supplementary files (Rummagene). Names were converted to human gene symbols, whatever the organism studied; row order is not kept.

Column: 13075_2020_2279_MOESM1_ESM.docx-0-Symbol
Caption: ultrasound guided technique as previously described [18]. Details on biopsy handling are found in **supplementary material**  Additional file 1: Supplementary methods. Supplementary table 1. List of target genes analyzed in monocytes by RT-qPCR
Genes (28): ACTB, B2M, CCL13, CCL18, CCR7, CD163, CD200R1, CD40, CD80, CXCL10, CXCL11, CXCL8, HMOX1, IL10, IL10RA, IL1B, IL1RN, IL4R, IL6, MRC1, NOS2, PPARA, PPIA, STAT1, STAT3, STAT6, TGFB1, TGM2
